Paper: PMC11937169
Source: Rummagene, which extracts columns of genes from supplementary tables. Genes are given as human symbols even where the study used another organism, and not in the table's order.

Column: JCLA-39-e70011-s001.xlsx-sTable-4_Mutation_infomation-sTable-4_Mutations_of_interested_proteins
Genes (13): ABCA4 ABCA7 ABCB5 ABCC8 ADGRV1 ANK3 MUC16 MUC17 MUC4 MUC6 PIEZO1 PKD1 SDK1
